Paper: PMC7713370
Source: Rummagene, which extracts columns of genes from supplementary tables. Genes are given as human symbols even where the study used another organism, and not in the table's order.

Column: 41598_2020_Article_77892.nxml--Primer
Caption: beta-actinHK2PDK4GLUT1LDHALDHBDC-STAMPOSCARCATH.K
Genes (6): HK2, LDHA, LDHB, OSCAR, PDK4, SLC2A1
